Paper: PMC7477361
Gene lists read by software from the paper's tables and supplementary files (Rummagene). Names were converted to human gene symbols, whatever the organism studied; row order is not kept.

Column: Data_Sheet_2.xlsx-Table_6-Hugo_Symbol
Caption: of the pancreatic cancer samples obtained from TCGA and ICGC databases is shown in **Supplementary Tables 1**  Click here for additional data file
Genes (33): COL5A1, CDKN2A, GNAS, MUC16, FAT4, NTF3, KMT2C, MYO18B, ANK3, FAT2, SMAD4, ADAMTS12, FLT4, RELN, FAT3, TP53, IGSF10, PCDH9, PCDH15, COL11A1, FBN3, APBA2, RREB1, TTN, TGFBR2, RNF43, RYR1, COL6A2, ADAMTS16, ABTB3, FLG, PCDHB7, KRAS

Column: Data_Sheet_2.xlsx-Table_8-gene_name
Caption: of the pancreatic cancer samples obtained from TCGA and ICGC databases is shown in **Supplementary Tables 1**  Click here for additional data file
Genes (1813): CDK5R2, MANSC4, FAM135B, VTN, NKAIN2, RIPOR2, SCN3A, TNNT3, STPG4, PDE1C, COL14A1, CXCR5, ATP6V1G2, DUSP15, KLHL1, CYP2B6, PDZK1, PNMA8A, ADAM29, FOXH1, AMY2A, CA10, DNAH9, ST6GALNAC5, ZNF483, NEUROD1, SLCO1B1, APOA4, GNB3, VGLL1, ADGRF3, RET, CFAP73, CAMK2B, HS6ST3, COL26A1, SLC16A12, CACNG5, EFNB3, CITED1, CAPSL, USP27X, OR2L13, P2RX6, KIRREL2, SLCO5A1, NLRP1, CHRNA3, MUC17, TP63, TCEAL5, FCRL1, TCP11X2, SNCG, CACNB2, ATP1A3, HPCAL4, ADAMTS8, SALL2, RBPJL, CCDC158, KRT24, MTMR7, LCN10, NECTIN4, UNC45B, ZFP42, ANKRD7, MARK1, CALHM3, ADH1B, HMGA2, CHL1, CASKIN1, PDE6H, TRIM50, LHB, SPRR1B, KCNJ11, KRT78, LONRF2, MAMLD1, NPHS1, SLC18A1, SH3TC2, VWC2L, PCDHA1, LRRTM3, UGT2B17, CLMB, GZMM, RGS9, DGKB, CHRNB2, SPINK4, TEKT2, CTRC, SCAMP5, AGT, NEURL1, TMEM196, MPPED1, ANKLE1, ECRG4, OXGR1, S100A7, CERS4, HOXC11, FOXL1, ISL1, CHRM2, MAP4K1, PDK4, WSCD1, FAM167A, CADM3, HSF5, SCARA5, PAH, MGARP, DNTT, SELP, SV2B, RDH12, CARTPT, HSPB6, PDZD4, NXF3, ESR1, CCDC175, LRRC4, SPDYE4, APBB1, INS-IGF2, TERT, CCL2, CRCT1, PRSS1, RASD1, LINGO3, GNG2, TBX6, DACH2, SATL1, HMCN2, UGT1A6, ITK, PAK3, SLC7A14, CD79B, LIPK, CRABP2, SYT14, FOXP2, PRB3, CPA5, ABCA8, NPPB, C7, GPRC5A, ABCB4, BTBD17, SCEL, PPP1R1B, ZNF536, TIFAB, PTGDR2, TDRD10, ADAMTS19, CHST8, PM20D1, GUCA2A, C6orf118, LGI3, LRRC63, IL7R, KCNMB2, ACTL6B, SLIT3, CRYBA2, TBC1D10C, MYBPC1, ADARB2, PLIN1, CPNE6, CALML3, REG4, SCG2, IRF4, SNPH, KRT75, KCNB2, ADCY8, CLSTN2, RTN1, ARG2, SLC38A4, GPR162, GALNT9, MAP3K15, GMNC, S100A2, PEX5L, P2RY14, RASGRP2, RAET1L, RAB6C, ACSL6, CTNNA2, RP1, CDH7, A1BG, HPN, RBFOX3, SLC29A4, PARP15, PLAAT2, ASXL3, KCNA1, EN2, SYT5, PIRT, ART4, TSHB, ARHGEF26, ASPG, ZNF835, CPNE4, OLIG1, AMHR2, CMA1, CIROZ, DEFB132, LIPJ, C10orf53, NDRG4, TRIM55, CALCA, NTSR1, FAM110D, IL13, NR5A1, CCDC178, SRSF12, C6orf15, SAGE1, BMP5, DMRT2, CYP2A13, MTNR1B, SLC10A4, C16orf89, ANGPTL7, ALPG, VIPR2, CD28, VWA5B2, SNAP91, PTPRN2, TTYH1, ASB4, NFASC, UTS2R, SPRR1A, PTPRC, PON1, HAPLN1, CLUL1, RFPL3, LRP2BP, SLC26A11, MS4A3, PCDH10, PTPRN, CDA, PLEKHN1, PGLYRP3, GABRA1, GAST, COL17A1, PIWIL1, SORCS1, NPY4R2, CCDC184, NBEA, ADGB, SLC8A2, SNTG2, CCL21, RIMBP2, CBS, KCNQ5, DLG2, HAND1, JPH4, GPR142, DPY19L2, ZIC2, CATSPER1, ST18, ATP1A2, ANPEP, SLC5A8, SLC24A5, SLC17A1, RPH3AL, CHRDL2, CD48, FAM25A, LY6D, RXRG, REG1B, KCNJ18, GLP1R, KRT14, GZMK, GLYATL2, TMEM145, CTNND2, ZNF556, ARX, SYT9, KHDRBS2, ABCD2, GPR18, ACKR1, DIPK1B, CRH, FYB2, FEZF1, SFTPA1, CACNA1I, RBM24, GPLD1, CELF5, DNAJB1, PDE3B, IFITM5, NLRP2, C4orf50, IFITM10, ZAP70, NRCAM, CBLN2, NEXMIF, SLC2A2, KRTAP16-1, DHRS9, CHRDL1, OR1N2, SOCS2, LPCAT4, UNC80, SLAMF9, SLC6A4, USH2A, SLC2A4, AFF3, SCRG1, MUCL3, SI, FLT3, CTXN2, KRT74, GP2, SMYD1, FAM13C, FAM107A, ZP2, NIBAN3, PROX1, COL6A6, RADIL, STXBP5L, CHD5, CACNA1A, RPTN, PLA2G2D, COL25A1, ITM2A, TMEM63C, FGA, CDH16, CADPS, IDO2, SLC45A2, EPHA5, GPR150, GABRB1, WDFY4, PADI3, ANK2, RGN, NGB, PGBD5, EMX1, NPSR1, STC2, GRIA1, LEP, IL36B, RFPL2, FKBP11, GPD1, HPCA, GRM7, PI16, BCL11A, H2AC17, PLP1, CCDC166, KCNF1, PCDHA2, SLIT1, CD37, PNMA3, ODAD3, SLC16A5, TOX, CALY, KCNK16, ANKRD30B, MIA, LRRC9, TYR, KCNN3, SERPINB5, MAGEE2, ZPBP2, RFPL4A, CCDC110, DCX, ZSCAN4, SCRT2, IL33, MYRFL, TTLL7, ASB9, MLXIPL, CXXC4, AQP12B, ASPNAT, IL1RAPL2, SIX3, KRT20, TEX38, ATP6V0E2, CRIP3, SLC25A34, KRT72, ELAPOR1, CCKAR, AOX1, CSN1S1, PARM1, TNNI2, DES, NR4A3, VWC2, PTGES, TCEAL6, PTN, CCR6, TENM1, DLGAP1, SNORC, GPM6B, MYH7, DTHD1, PRKAR2B, SLC17A6, ARG1, OIT3, DMRT3, GRIA3, ASB11, NSG2, SV2A, C1QL1, SULT2B1, INS, MMP28, OR1J1, LHFPL1, H2AC13, NIPAL4, FCRL5, GLRA2, ST8SIA5, FAM163A, HHATL, MRAP, GPR119, GNAO1, ZNF98, MROH9, C8orf74, EFCAB8, MGAT4C, KCNV1, DPP10, GNAZ, REEP2, PLA2G4D, MRLN, BFSP2, FGF14, CYP24A1, GRIK5, KCNH5, PHYHIPL, PITX1, MAPK8IP2, NKX6-1, PABPN1L, GHRH, SPINK8, ELF5, WNK4, GIMAP7, KLRB1, CETP, FAM222A, MUSK, LCE3D, SNCA, SEC11C, GOLGA6L7, CBLN1, LGR6, RAB26, NEFL, LRFN2, LMNTD1, MUC4, MYT1L, CDH12, TNFRSF13B, GARIN1B, CFC1, IL2, SHANK1, ALDH3B2, GAL3ST3, CRMP1, NXPH4, NPAS4, SPX, RFX6, CCR7, OASL, GSG1, NCBP2L, ASIC2, PTK6, POPDC1, ABCB1, SSTR2, H1-7, CCDC188, RAPGEFL1, COL6A5, CASP14, RFPL1, BEAN1, OGN, SERPINI1, ABRA, THBS4, OR13A1, CD27, C19orf33, RERGL, MAP6, TUB, IFNA1, XCR1, DISP3, ENTHD1, FCER2, KRT6A, PIK3C2G, CFAP161, EPB41L3, STUM, PLIN4, SULT4A1, UBE2QL1, TRPM6, TNR, SCN7A, ALLC, FIBCD1, EOMES, ACE2, B3GALT2, STAR, TAT, C2CD4B, PCLO, SSTR4, KIF6, CD5, ZNF667, GABRB3, OTOP3, P2RX1, CGB5, OGDHL, WFDC5, TLX1, AQP12A, CIMAP1C, PCP4, G6PC2, SCGB1D2, SPRR2D, TRDN, TPO, SLCO1B3, UCMA, CACNG2, MPP2, MAJIN, TMEM151B, CSF3, MAGEB17, TCERG1L, TMPRSS4, WNT7A, SLITRK1, KRT5, RAB39B, ICA1L, MAT1A, ODAD2, DMGDH, MAGEA10, CAVIN2, SH3GL3, DUSP26, AHNAK2, WFDC12, SLC14A2, DEFA5, KLB, LDB3, ZNF540, PRL, DEFB124, DPYSL5, GJB7, ANKRD34C, GPR179, SHISAL1, MS4A1, QPCT, PAX7, MCF2L2, SLC4A11, VIP, KRT73, KCNMA1, CMKLR2, FGF19, CYP2W1, TPH2, CARMIL2, ANXA8, KIAA0408, CASQ2, ERO1B, IQSEC3, PCDHA5, ADD2, SIM1, CNGB1, CACNG7, CD300LG, DDC, SLC35F3, KLHL34, ERICH3, VSX2, SPMIP5, ZNF80, TMEM132D, SPATA4, SPINK2, EDN3, SLC12A1, FBN3, CACNA1H, DPP6, GPR158, YIPF7, CPA2, SLC15A5, CTRL, C6orf58, OR2B11, KCNE2, GPR6, KCNIP1, CSRNP3, MSI1, TNFRSF13C, F11, TPH1, MAGEE1, NAT16, SCN11A, BHMT, FOSB, NKX6-3, RASGEF1C, KLHL30, SST, MMD2, GHSR, GP9, PEMT, CYP2C8, ZIM2, CIBAR2, TTC24, STK33, P2RY10, ELOVL2, CACNA2D3, C1QTNF9, HSD11B2, IHH, C2orf66, LGALS9B, ZBTB8B, SGCZ, RAB39A, MSX2, UNC5D, C22orf42, ASPDH, CROCC2, BPIFB4, TPSG1, IL20RB, EFR3B, AMER2, FAM184A, SACK1A, KSR2, ALPP, FHL1, FCRLA, BRS3, CRB2, PTPRT, SNTG1, LRRN3, PAIP2B, CAND2, CLIC3, CCDC190, FFAR2, CTSV, NMU, DSCAM, MUC21, RGS4, IRX2, HOXD1, KLHL41, PGR, EDARADD, NLGN4X, NUTM1, EPX, PHF24, H2BC18, TUNAR, UNC13A, LIFR, SPTB, HBA2, KCNN2, ADAMTS16, FBLL1, NRN1, TNXB, PROK1, SERPINA10, TCL1A, SERPINA6, ANGPTL5, CDH10, SCG5, MBOAT4, CRHBP, CA4, ADGRB3, GLYATL3, KCNQ2, CGB3, NIM1K, VGF, CHGB, INA, NPTX2, LRRC4B, CACNA2D2, AK5, MAL, MTUS2, PROK2, GPM6A, KISS1, TENT5C, RNF182, OR2B6, ITGAD, GALNT16, NANOS1, LYVE1, DPYS, PSCA, SLC6A19, JPH3, TCEAL2, CLEC4M, INSM1, GPRASP2, KCNA2, ALAS2, AMER3, TTC36, CACNA1G, SPOCK3, ACOT12, HAO1, TAFA1, HCAR1, TTR, PPP1R1A, CTCFL, SSUH2, VGLL2, PPP1R42, PCBP3, SPTBN4, KIF19, FXYD6, TMCC2, KLHL32, SFTPC, ALS2CL, SCN3B, BRSK2, ABO, CSN3, GNG7, SERPINB3, F10, KCNA5, CTRB1, HEMGN, MMP24, FGF23, USP2, KCNJ8, TLCD3B, KRT6C, SYT6, IKZF3, MPPED2, HS6ST2, WNT11, HBB, GLRA1, RIIAD1, RNF223, SLC7A2, GP1BA, POU3F3, HOXC13, CIMIP1, TMOD1, CACNA1B, NRXN3, LMO1, CD22, GCH1, PLD5, SMIM28, LRRTM4, BEX2, MMP20, KCNA3, ALDH3A1, LRRC10B, KLK8, GABRG2, MMRN1, SCN4A, CPEB1, GLRA3, ADGRG2, KLHDC7B, ICAM3, CEP126, MYOT, KCNB1, H3C10, SLC7A10, GALR1, SPAG6, XPNPEP2, AXDND1, AQP4, PCSK2, RASA4, IVL, GRIA2, CHRNA4, SELL, CXCL12, RIMS2, LRTM1, SSTR3, PCSK1N, TRARG1, KIF5A, KLKB1, OSTN, SLC25A27, CNIH2, TAFA4, NPY2R, LAMB4, WNT4, FOXN4, AVPR1B, IGF1, RHBDL3, CEACAM8, SLC38A8, DACH1, KIAA0319, SLC4A8, TSPEAR, PRKCB, KRTAP5-5, ALDH1A2, KCNJ3, DLGAP3, CIMIP6, MS4A8, RLN1, NUCB2, GTSF1L, CCR4, CLEC10A, RGS11, KRT13, TUBB1, DNAI3, SNAP25, PRSS21, GPR171, PAX5, AMELX, RIMS4, KIF1A, TMEM40, FREM1, PRUNE2, ETV3L, MAPK8IP1, SERTM2, RGMA, SCGB2A2, ARL14EPL, KIF26A, LYPD8, RAB9B, CLEC17A, MYOCD, CBFA2T3, VIT, LYPD2, C14orf132, PLAAT1, SRRM4, KLK5, SP8, NRXN1, GRIK3, KCNK3, HSPB8, RUNDC3B, CHI3L2, ZNF114, OPRD1, BTBD16, DNASE1L3, MMP26, GUCY2C, BPIFB2, PGM5, HSPB3, ITIH6, VSTM2B, IRX1, ATP2B3, SEC14L5, SFTA2, CHST9, PRRT4, UGT2B15, PLA2G2A, SULT1E1, ENAM, WNT9B, SCRT1, NEUROG2, PLPPR1, BRINP2, DTNA, TMEM178B, GJC2, SCUBE1, ACSM6, PLCXD3, PRR18, TRAT1, USP26, MYH6, CRB1, P2RX2, NPAP1, CDH22, ZNF727, MEP1A, CAPN8, BMP4, NALF2, UGT2B28, FGL1, BEND4, LAMA3, MPZ, CCNA1, SYN1, RIPPLY2, CD19, RHCG, PCDH11X, GALNT13, ACER1, SLC12A5, MYO3A, SLC8A3, CELA2A, CORO2B, TSPAN33, HMX1, OTUD7A, LRCOL1, NAP1L2, SLC16A11, GLTPD2, MAGEA6, GFRA1, TENM2, PHOX2B, CGB2, TLX3, ALOX15, SH2D5, PRSS2, CREG2, CIDEA, ANGPTL3, GFRA2, VSTM2A, IL24, CXCL13, TSPAN11, KLK7, GPR78, PGA3, UPK2, LCN6, MAPK4, SCML2, VEGFD, RLN3, CYP4F22, DIRAS2, CD1B, ZNF831, HCN1, TMEM61, COX6B2, KL, ST8SIA3, CCDC62, SLC26A3, SLC22A17, SYT7, IRX4, GPR148, TMPRSS11E, UPK3B, CPLX2, IGSF1, ZSCAN1, KCNA4, SCGB2A1, CLEC9A, KRT9, GRIK2, NCAM1, MAST1, SYNGR4, RELN, PNMA8C, LMX1A, SEZ6L, CYP46A1, ALK, HOXC10, APLP1, KRT1, SLC30A8, GCG, TNMD, MROH6, TSPYL2, GCK, ABCC12, PEBP4, LGALS12, CNGA3, BEX5, KCTD4, FSTL4, LRRC53, EML6, MAFA, KCNH2, ABCC8, DNAI1, ACAP1, SLC6A17, KCNN4, PHACTR1, CFAP90, TRO, BTNL2, PAX6, GPR135, POU2F3, CNTN5, TUSC3, TRIM9, FCRL3, IGFBPL1, TMPRSS15, CCK, GPRASP1, NTS, UGT2B11, SIT1, NXF2B, AQP8, TBX4, TRPC7, NR0B1, ANGPTL1, CD79A, HEPACAM2, CRX, CBLN4, CELA3B, SPINK6, C1QL4, AWAT2, SLC7A8, APOBEC4, FIGNL2, WDR17, CFAP107, BEX1, NTMT2, AICDA, TMEM229A, MYH2, ZG16, TP73, KLHL14, SVOP, SYT4, NEFM, LY9, FCRL2, ATP4A, FBXO15, IAPP, STEAP1B, SYT3, NPY, SYT10, WNK3, IL36RN, CATSPERD, SLC13A5, UNC79, CLPSL2, MYL7, TNS4, SYNM, PENK, DIRAS1, ASB5, STMN4, POTEJ, PLAT, NPPC, MEP1B, TMEM252, TSPAN7, ART3, KCNC2, GJB6, PYHIN1, NFE2, CHRNB3, UCN3, SYCN, ASB16, AKAP14, CNR1, FCMR, FMN2, DSCAML1, CCDC177, KCNJ6, HCN4, SLC4A10, MAGEL2, MAP2, SLC6A13, ENPP2, ALB, CELA2B, CCND2, ANKS1B, DLK1, SYP, KRT76, RNF225, HFM1, SLC22A10, KCNJ16, BHLHE22, SPINK9, SMOC1, ADRA1A, BRINP3, TTLL6, ZCCHC18, BSN, LMO3, PHGR1, ANKFN1, SLC32A1, SPIC, GIPR, PERM1, CAMK2N2, PHOX2A, NLRP4, CER1, ELAVL4, SFTPB, NAP1L3, DPPA4, RHOH, SLC6A16, CNR2, ADCY1, CELF2, CCL19, CUX2, CALCB, TLL1, H2AC11, RTN4RL1, PCDHA3, PDIA2, GPR87, CTSG, CCDC181, EVPL, KCNJ13, IL20, FCN2, BRINP1, SLC10A2, TGM4, CHGA, CPE, TIMD4, KRT16, DMBX1, TNNT1, C21orf58, SEZ6, MUC16, KRT17, MSLN, TMCO2, TGM5, RTBDN, SULT1C2, KCNH3, CACNG6, ADGRG5, GJB3, CNTNAP5, CDH18, MROH2B, MSMB, KEL, RAB3C, SSTR1, ENTREP2, A2ML1, GJB5, SRPX, CCKBR, MAPK10, KCNH6, UCP1, LY6E, JAKMIP1, CTXND1, ICAM5, FSTL5, KRT2, NTF4, NRSN1, PROM2, TKTL1, TAGLN3, KCNK17, KRT222, BTLA, RSPO3, PPM1E, TRIM54, COL19A1, KCNH7, CD200, ZBED2, IGSF9, MYRIP, RCSD1, VPREB3, CST6, ABCB5, PCDH15, CA8, VAT1L, GPR33, WNT10A, SLCO4C1, CNKSR2, DEFA4, CFC1B, KCNK12, IGFN1, INSL5, HEATR9, GJD2, SLC35F1, NCALD, KRT7, PACRG, GPR42, ATCAY, PEG3, CNTN2, GALNT8, TMEM210, OLFM3, AKAP6, SOWAHA, FOXD4L5, ADCY5, IGFALS, IKZF1, TAC3, NWD2, HAS1, SAXO2, HAP1, CFAP70, BARHL1, GRM1, RSPH4A, OPRM1, SAMD3, ADCYAP1, KCNG2, GDAP1L1, LHX9, LINGO2, PADI1, RFX2, EDA, FAM131C, GIP, A1CF, ARNT2, LDHC, SHISA7, AMTN, SCGB3A1, BMPER, GRM4, GABRA5, GAD2, RTL5, AMPH, HMGCLL1, SLC39A2, GNG4, C12orf42, PRIMA1, ZDHHC22, SLC38A11, OVCH2, RAB3B, CR2, TMEM236, TMEM132C, GAP43, ANXA8L1, SDK1, TCL1B, CFAP144, HOXA13, DGAT2L6, B3GAT1, SHISA9, CD36, PPP4R4, ELAVL3, ADAMTSL3, PHF21B, STAT4, DPT, SLC5A7, FAM180B, NRG1, NYAP2, KRTAP5-8, DLG4, TLR10, MROH8, SLC10A6, TNFSF8, TACR1, PDXP, XKR7, MYT1, TMPRSS6, ADAP1, FDCSP, LGI2, CGB7, CLTRN, RUNDC3A, COX6A2, SH3GL2, HOXC12, CCL14, NUPR2, FBXL16, CELF3, PCDHB1, KIF5C, ZBTB16, NOVA1, TMEM74, P2RY8, SCML4, ZPBP, CLU, RADX, CABP7, TMEM59L, TAC1, BLK, LINGO4, SLC1A2, SMLR1, RTL9, FGF13, ATP2B2, LRRC37A3, SERPINA1, CDO1, GIMAP5, PAPPA2, CLEC4C, IFNE, GPR174, LY6G6C, SLURP1, PCDHB5, SLC8A1, ZNF157, SLC26A4, LRRTM2, MLNR, PDCL2, MADCAM1, THEMIS, DDX25, DYNC1I1, SERTM1, RASA4B, ANO3, FGB, RBM11, XKR4, ZNF185, DAW1, PYDC1, GPR88, PNMA6F, EIF4E1B, SLC5A4, ZSWIM2, FAM181B, MAPT, ABAT, MEDAG, ZMAT1, MYOC, EML5, KRTAP1-1, MUCL1, SYT8, LHFPL4, BAIAP3, NTRK2, KCNC1, NSG1, GHR, SGSM1, PCARE, TSPAN19, HLF, NYAP1, XDH, C14orf180, TDRP, PRPH, PCSK1, UGT1A10, LGI1, FOXL2NB, ASTN1, PCDHA8, DAZL, ERICH4, MCOLN3, FFAR3, PDE4C, EFNA3, SRCIN1, PRODH2, ELOVL4, NCR3, COL2A1, PKP1, PAK5, MYL2, HOGA1, POPDC3, CAPZA3, SRMS, MTCL3, TMPRSS11D, DNAH2, TESPA1, GC, OTOGL, PTX3, SHISAL2B, RAPGEF4, PTF1A, KCTD8, OTC, CECR2, GPHA2, PCP4L1, CNTNAP4, GBX1, CD1E, THRSP, PIPOX, RPRML, IQANK1, ANKRD55, ADORA2B, INSYN1, CLEC3B, UCHL1, SH2D1A, DNAJC6, DMRT1, NOVA2, CCDC141, GPX3, FOXI2, PSD, DCT, NOX1, ENPP6, GLYAT, SFRP1, NRG2, SLITRK2, POU6F2, AGTR1, RPRM, TPPP, AADACL4, CES5A, PKHD1L1, CLGN, GRB7, KCNG3, ASCL1, SCGN, MYEOV, DPEP1, PROKR2, DCAF12L2, ADGRV1, CGB8, UPB1, PADI4, C2CD4A, ATP2A3, CRYAB, NACAD, PRRT3, ARC, PCK1, LRRC24, CLEC4F, P2RX5, IL6, NLGN1, UGT1A9, NECAB2, NAP1L5, SLC35F4, PRLHR, APOH, F7, KCNA7, TMEM72, KRT40, ZIC5, H2AC21, HTR4, HCN2, AKAIN1, FGF12, ATRNL1, SCG3, FRRS1L, PPP2R2B, OSBPL6, TRIM7, DIRAS3, FZD9, BEX4, HBA1, TRIM71, FEV, CLCNKA, FAM171A2, ITLN1, KCNT2, POTEI, RNF186, PMP2, TRAF3IP3, IFNL3, SNCB, DCDC1, KCP, TRIM29, HMX2, MAP7D2, DMRTC1B, ATP8A1, CFAP95, DSG1, GLIPR1L2, ARFGEF3, UGT1A7, GAS2L2, DNAH3, FAM216B, DNAJC12, C19orf81, DKK4, AP3B2, CERS1, ADGRG4, NOL4, LEMD1, MAN1A1, GFY, CLEC4G, FRMPD1, JAKMIP2, C1QTNF4, TOGARAM2, CHRNA2, CR1, GLT1D1, LCT, FLG, SBK2, PRLR, NKAIN1, FXYD2, CDH19, C16orf96, KLK10, GAMT, PPP1R16B, SERPINB4, DHRS2, PSAPL1, DNAI2, RASGRF1, ITGB4, STAB2, ASPA, RND2, FRMPD4, PACSIN1, RGS7, EZHIP, TP53TG3D, PWWP3B, KRT4, CD40LG, GSDMC, ASB2, FGF3, AGTR2, CELF4, TTC29, RNF150, SELE, FERMT1, FFAR1, LRRC2, NKX2-2, FNDC9, PABPC1L2A, FAM237A, MAFB, S100P, SLC27A6, NANOG, FGF17, STAP1, KCNH1, SYNPO2, LYNX1, ELMO1, RCAN2, PRSS41, SYCE1, RIC3, ABCC9, ADAMTS1, TRPM3, FTCD, RIMS1, FNDC5, AQP6, CLIP3, S100A12, AGBL4, NPY5R, HS3ST4, LRRN2, PLA2G2F, TMEM179, IGFBP2

Column: Data_Sheet_2.xlsx-Table_9-probes
Caption: of the pancreatic cancer samples obtained from TCGA and ICGC databases is shown in **Supplementary Tables 1**  Click here for additional data file
Genes (235): SYT8, GBX1, FFAR2, MUC21, C19orf33, SNCG, ANXA8L1, TNNI2, NANOG, DNAJB1, AHNAK2, SCEL, WNT7A, SFTA2, SERTM2, CYP2B6, PERM1, TMEM210, RAPGEFL1, IFNL3, RAET1L, LY6D, SPRR1B, OVCH2, GLTPD2, CGB5, IL36RN, KLK5, PDE4C, CCDC166, ZNF185, KRT9, DSG1, IVL, XDH, FAM25A, GJB5, FGF3, RPTN, KRT16, NPY4R2, KLHL30, TLX3, ODAD2, SLC18A1, TP53TG3D, WFDC12, CREG2, ASPG, PDCL2, KLK7, PSCA, AWAT2, CIMAP1C, CCK, USP26, LEMD1, SNCA, KRT6A, PLA2G2F, HMX1, FGF13, KLHDC7B, CASP14, CGB8, MAGEA6, CGB7, SPRR2D, KRT7, LHX9, PLAAT2, CNGB1, COL17A1, PADI1, NUCB2, CGB3, KCNN4, NMU, KCP, UPK3B, FBN3, IFNA1, SRRM4, ZIC5, LY6E, RNF223, NRN1, EN2, ZBED2, KRT14, WNT11, GPR78, BPIFB2, EVPL, SLC39A2, CFAP161, MUC17, MROH6, KRT4, TMEM229A, LYNX1, DLGAP1, UPK2, RP1, GPR87, PGLYRP3, TMEM40, SLC16A5, MYRFL, CGB2, TP63, S100A2, FOXL2NB, IFITM10, LRRC63, IL1RAPL2, RNF225, LRTM1, PKP1, LGR6, ITGB4, AXDND1, IL20, KRT17, BEAN1, TPSG1, CDA, SERPINB5, TMPRSS4, SLCO1B3, KRT5, LYPD2, FGF19, FOXD4L5, POU2F3, GP9, PHGR1, GJC2, KRT6C, IHH, NIPAL4, WNT10A, CAPZA3, IFITM5, PAX7, CYP4F22, IGSF9, TPH1, TRIM29, NECTIN4, TNS4, VGLL1, GPRC5A, GJB7, DMBX1, FERMT1, TMCO2, SPINK6, TRIM54, C8orf74, S100A7, MUC16, SACK1A, LIPK, KLK8, PIK3C2G, PLAT, FKBP11, PIWIL1, SPRR1A, UGT1A10, ZFP42, RHBDL3, PON1, SLC4A11, PTK6, GJB3, CRABP2, NTF4, TLX1, ADCY8, ALPP, CDH7, KCNA7, MMP28, SULT1C2, TAC3, CRCT1, SLC13A5, LHB, NLRP2, TMPRSS11E, LPCAT4, C6orf15, PITX1, PCDH15, SLAMF9, IL20RB, A2ML1, CMKLR2, TGM5, CATSPER1, FOXL1, CALHM3, NXF3, COX6B2, KRT13, KLK10, MYEOV, CYP24A1, MUCL3, PROM2, NPSR1, MSLN, ITIH6, CLMB, PLEKHN1, ALS2CL, S100P, KRT78, GUCY2C, CLIC3, IFNE, SLURP1, CST6, AQP6, GAS2L2, ANXA8, TRIM7, LAMA3, GSDMC, STPG4, SP8, SLCO1B1, KRTAP5-8
